Source: Rummagene, which extracts columns of genes from supplementary tables. Genes are given as human symbols even where the study used another organism, and not in the table's order.

Genes (5): B2M, CNN1, GAPDH, GJA1, VIM
Column: 1471-2393-13-S1-S7.nxml--Target_Gene_GenBank_Accession

Paper: PMC3561148
